Paper: PMC6707232
Gene lists read by software from the paper's tables and supplementary files (Rummagene). Names were converted to human gene symbols, whatever the organism studied; row order is not kept.

Column: 41467_2019_11772_MOESM10_ESM.xlsx-Supplementary_Figure_9-Unnamed_5; 41467_2019_11772_MOESM6_ESM.xlsx-Sheet1-Unnamed_1
Caption: maps described here have been deposited in the Electron Microscopy Data Bank (EMDB) under EMD-47**3**  Source Data
Genes (9): COPS5 NEDD8 COPS6 ELOB CUL2 VHL CSN2 CSN3 COPS4

Column: 41467_2019_11772_MOESM10_ESM.xlsx-Supplementary_Figure_9-Unnamed_7; 41467_2019_11772_MOESM6_ESM.xlsx-Sheet1-Unnamed_2
Caption: maps described here have been deposited in the Electron Microscopy Data Bank (EMDB) under EMD-47**3**  Source Data
Genes (12): RBX1 COPS6 NEDD8 ELOB CSN3 CUL2 COPS4 COPS5 VHL COPS8 ELOC CSN2

Column: 41467_2019_11772_MOESM10_ESM.xlsx-Supplementary_Figure_13-Unnamed_5; 41467_2019_11772_MOESM7_ESM.xlsx-Sheet1-Unnamed_1
Caption: maps described here have been deposited in the Electron Microscopy Data Bank (EMDB) under EMD-47**3**  Source Data
Genes (7): VHL COPS4 CSN2 COPS5 CSN3 ELOB CUL2

Column: 41467_2019_11772_MOESM10_ESM.xlsx-Supplementary_Figure_13-Unnamed_7; 41467_2019_11772_MOESM7_ESM.xlsx-Sheet1-Unnamed_3
Caption: maps described here have been deposited in the Electron Microscopy Data Bank (EMDB) under EMD-47**3**  Source Data
Genes (10): ELOC COPS8 CSN2 COPS4 CUL2 CSN3 COPS5 COPS6 VHL ELOB

Column: 41467_2019_11772_MOESM8_ESM.xlsx-Sheet1-Unnamed_1
Caption: To determine whether the lack of density for the CSN**4**  Supplementary Data 4
Genes (6): COPS5 COPS6 CSN3 CSN2 COPS8 COPS4

Column: 41467_2019_11772_MOESM8_ESM.xlsx-Sheet1-Unnamed_3
Caption: To determine whether the lack of density for the CSN**4**  Supplementary Data 4
Genes (5): CSN2 COPS4 CSN3 COPS6 COPS5
